Paper: PMC9683562
Source: Rummagene, which extracts columns of genes from supplementary tables. Genes are given as human symbols even where the study used another organism, and not in the table's order.

Column: pone.0277524.s006.xlsx-Supplemental_table_S4-Supplemental_Table_S4_Intitial_candidate_variants_after_sequencing_of_13_families_with_primary_VUR
Caption: heterozygous candidate variants in 32 genes previously associated with VUR or nephrogenesis were retained (**S4 Table**)  Intitial candidate variants after sequencing of 13 families with primary VUR.(XLSX)  Click here for additional data file
Genes (32): FOXC2 ROR2 BMP7 DSTYK SALL2 CHD1L GLI3 KCP ROBO2 FREM2 PYGO1 WNT3A GATA3 LIFR CHD7 MMP9 FRAS1 POSTN CLDN3 SMAD3 KIF26B UPK2 TGFBR3 SIM1 WT1 NRTN LAMC1 MDM4 SLIT3 GREB1L SALL1 UPK3A
